Source: Rummagene, which extracts columns of genes from supplementary tables. Genes are given as human symbols even where the study used another organism, and not in the table's order.

Genes (7): CD27, TNFRSF14, CD40LG, TNFSF8, LTA, CD160, BTLA
Column: 12967_2022_3520_MOESM6_ESM.docx-1-Unnamed_0
Caption: the three genes of interest, as well as GAPDH, are shown in Additional file **6**  Additional file 6: Table S1. Primer Sequences for q-PCR. Table S2. Univariate Cox proportional regression analysis of the valued prognostic genes in TCGA cohort

Paper: PMC9310422
